Paper: PMC8686664 (part 1 of 2)
Source: Rummagene, which extracts columns of genes from supplementary tables. Genes are given as human symbols even where the study used another organism, and not in the table's order.

Column: 12967_2021_3180_MOESM3_ESM.csv--V1
Caption: information [44]. The specific network is with 6402 edges as shown in Additional file **3**  Additional file 3: Table S3. The breast cancer-specific gene regulatory network with 1142 genes and 6402 edges
Genes (343): CENPF, ESR2, MELK, CXCL6, TNFRSF8, PLIN1, CREBBP, SOX9, FOXO3, LIPE, ONECUT1, SFRP1, PDK4, CDHR4, RIF1, STAT1, NEIL3, PDGFRB, PLA2G2D, ADIPOQ, CXCL12, ESR1, HOXA5, LEF1, RB1, ACVRL1, NOS1AP, NPR1, FCER2, IDO1, TMEM190, SMC3, HES1, PDCD1, NKX6-1, KAT2B, CCL5, KIFC1, LIN9, DDX3X, ACVR1C, SFTPB, FAP, GP1BA, PLK1, RUMY4, SLC19A3, GATA2, FOSB, SFTPA1, RRM2, COL11A1, ITCH, KLF5, ANKRD2, XBP1, AQP7, RFX6, PBX1, RBPJ, KCNIP2, FOXA1, NIPBL, EZH2, LRRN4CL, PCP2, G0S2, MCM6, LGALS12, PYGO1, SP1, SMC1A, ANLN, HBA1, DLX6, UBXN11, KIF11, AOC3, TCF7, RASGRP2, NCOA1, MKI67, SOX17, FOXM1, MED30, RARB, E2F3, ADAM10, ECT2, HIF1AN, EOMES, LEP, S100B, CENPA, CAV1, BHLHE40, MAML2, STAT3, SMAD2, PRDM1, PIK3CD, MAFA, SPEN, SOS1, NANOG, IL6ST, HEYL, NKX2-2, MEF2C, ALDH3A1, SOS2, CDC25C, RXRA, HORMAD1, CEACAM6, SEPTIN1, E2F2, PIAS1, CTR9, WNT2, CDC20B, ESRRG, TCF7L2, CD19, SPDEF, PI16, ATOH1, TOP2A, HSPB6, TYMS, SKI, SPC24, SFRP2, MAGEA6, MAGEA3, GATA3, NUSAP1, ITGAX, FHL1, S100A2, NKG7, FANCD2, MAPK3, IGF1, CBX4, POLK, PIK3CA, PKMYT1, ZBED2, MED21, MAML3, MYT1, LOXL2, KIF2C, MITF, JUN, ESRRB, RARA, SPAG5, SMAD4, CTSK, TBC1D10C, ABL1, PAX6, DERL1, SNW1, BRCA2, SACK1D, PITX1, TGFBR2, FABP4, SCYL2, CCNE2, KIF20A, HIF1A, HNF4A, ADAM17, NDC80, ASCL1, CTNNB1, SPI1, KIF18B, CDX2, AGR2, ADH7, NFKBIA, EPAS1, ENG, GLYAT, NOTCH4, NR0B2, NKX2-5, ARID1A, IFNG, PYGO2, KIF4A, PRC1, TNMD, SOX4, MYC, A2ML1, YBX1, DTX1, ASPA, CLDN19, PCSK4, MYBL2, POSTN, LDB2, FAT4, CHRDL1, AXL, RFC4, GPD1, HRAS, KIF14, CCNA2, MIB2, BGN, CD52, CXCL11, PBK, FOXD3, DTL, MAP2K2, CXCL10, CXCL9, RAC2, TREML2, BUB1, UHRF1, HMGB2, IL2RA, INSM1, ZBTB7A, MAGEA2, APC, MFNG, CTHRC1, BCL6, FXYD1, CDC20, FOXC1, E2F8, FOS, MED27, RFX3, HEY1, CIMIP1, NOTCH2, PDX1, TNNI2, SCRIB, CA4, HSF1, EP300, BAX, HOXD3, TCF7L1, DVL1, MEN1, DDB2, DLL4, C7orf57, CIDEC, MAML1, FBF1, NEUROD1, COPS5, H2AC17, DIAPH3, GABRA3, CCN4, CEBPA, NR5A1, EXO1, TMEM132C, SLC24A2, NEK2, PPP1CA, UCHL5, ORM1, SNAI1, NOTCH3, FLT4, CCNB1, PSME2, POU5F1, HLA-DQA1, BRCA1, MMP14, PCK1, NR4A2, DLX5, HLA-DRB1, KIF18A, HSD17B13, FZD9, KHDRBS1, PGR, CD74, PRRX1, RARG, RXRG, PLIN4, HIF3A, XCL2, ELF3, TUBA4B, GLI1, UBE2C, FGF7, TP63, WT1, PSTPIP1, NFKB2, MTOR, HOXA3, FOXO1, NCOA3, ATOH8, HCST, RDH5, RBP4, F2R, INHBA, CD36, NUDCD1, CLEC5A, HEPACAM, TROAP, APOBEC3D, RUNDC1, CCR2, STK11, HDAC5, E2F1, TNXB, ITGA7, GATA4, ADH1B, MAPK1, TP53

Column: 12967_2021_3180_MOESM3_ESM.csv--V2
Genes (1128): SCRIB, MYO7A, MMP11, SRD5A2, MAPK3, DMBT1, TSLIG3B, FGF5, MST1, MAML2, PSME1, ATP1A3, FOS, MAML1, SFRP1, MED30, TFPI2, ITCH, NEUROD1, YTHDF2, HIF1A, EP300, MELK, ALB, CCL24, ABCD2, HTR1B, PALM2AKAP2, DTX3, RARA, NOS3, MMP9, CXCL9, MCM6, FGF9, SLC13A5, TNNT3, FZD2, ANXA1, FZD4, UPK1B, PYGO2, CCNE2, SLIT1, RHBDD1, AKT3, KRAS, CLDN19, CDK4, WDR12, ZHX3, SYT5, FGF18, ACVR2B, TUBB2B, AGTR2, KLF4, ROBO1, CCDC57, RUFY4, SYT13, PI16, STAT3, ACADL, HTR1D, CAV1, PORCN, JAKMIP2, ITGB1BP1, CD44, AXIN2, CTSK, LDB1, SOX9, DTL, SYT8, RPE65, SLC6A4, PKD1, CDC20B, CSF3, ECT2, SMYD1, LBP, DIO1, GADD45B, MAGEA1, ESRRG, LHCGR, RYK, LRRK2, BMP2, CCNB1, HCST, LHX1, LRRN4CL, SOS1, TNFRSF8, EPHA2, THBS4, CD151, TRIM21, CPLX2, ERH, NR1H4, HES2, KRT4, MIB2, GALNT11, SPP1, NAT1, SPIB, CDC73, FGF22, IHH, PRDM16, CNTN6, LPL, CST1, SLC25A32, ESR1, DERL1, CSAG1, PRRT4, WNT10A, NEIL3, CDK6, H3-4, KLHL1, LGR4, HES7, PRKCI, KCNA5, LRTOMT, SEMA3B, FABP6, KIF2C, ORM2, CALML3, GPR25, TPH1, GPR55, C7orf57, H2AC17, RTBDN, TUBA4B, FBXW7, TSPAN8, TNNI2, EPHX3, FANCD2, RUNDC1, CYP4A11, CNTNAP2, HSF1, BDNF, WNT9A, MAGEB2, MAGEA3, MYBL2, BMP5, NDC80, HEY1, SOX17, ZNF423, AKR1C1, LOXL2, FGL1, FGFR2, CEACAM5, NTS, CEACAM6, NR0B2, WWP2, TRDN, PSEN1, HMGB2, AXL, ZFP42, HSPB6, MKI67, ANKRD2, IL17B, HOXA3, PTEN, NOS1AP, GRM4, BCL2, PIK3CD, BMP4, LIN9, ARRB1, AKR1E2, DLX2, MMP12, HIF3A, RASGRP2, SAA2, ARID1A, CPA2, PRKDC, ALDH4A1, CREBBP, LEF1, PROM1, GAD1, GPX3, IGF2BP1, EIF4E, PCDH11X, GDF9, KRT1, SP1, SLC26A4, APP, BAX, CCN4, COL11A2, PTK6, SLC16A6, TBX4, PDPN, FOXC1, DPAGT1, ITIH2, EXD1, KIF11, PDGFRB, PIAS1, EIF4E1B, GMPS, RPS6KB1, GPR180, GPLD1, CXCL1, IL20, SLC6A9, TRH, FOXM1, NFKBIZ, FOXD3, SLC2A1, CUL4A, HOOK3, TEX15, CLCNKB, NCBP1, CDCA7, PLA2G2D, NCSTN, MAPK1, SFTPB, SORBS2, EGFR, SHBG, POLD1, HEY2, DCUN1D4, CXCL2, NEK2, PDK4, CHGA, FOXA1, LHX2, B3GALT1, PDIA2, MAP2K1, LIPA, TNFRSF13C, MAGEC2, FGF16, SHC1, E2F8, GFAP, NKX6-1, EPHA1, CRHBP, CTSD, NFKBIA, IDO1, MLXIPL, FEZF2, CCND1, SIX2, H2BC17, CDH2, SHC2, HPSE2, MICAL1, BCL6, EPHA8, GABRA1, WNT5B, JUN, PCMT1, LIF, HCN2, CEBPA, ADRB1, EGF, ADH1B, SOS2, RBM3, CTAG2, UCHL5, AP2B1, SNAPC3, ORM1, TCEAL2, PKMYT1, BMPR1B, MYT1, NOD2, LHFPL4, KCNIP2, CTR9, LRRC69, CLEC18C, LCN2, TNNI3, GATA4, HES1, CAMSAP1, PLK1, HES3, CCR2, PCDHA8, BMPR2, CSNK1A1L, TWIST1, GFPT1, LEO1, PARP3, CDHR4, TP53INP1, TMEM145, UHRF1, RUMY4, BCL2A1, G0S2, SLITRK6, COMP, OXCT1, FGFBP1, PAX7, TMEM151A, SMAD2, HOXB13, RAF1, SLC2A3, SIDT2, NANOG, CTNNB1, PCP2, LPAR4, MESP2, SERPINA1, MED28, LRRK1, DLX3, B9D1, NOTCH1, MAP2K2, VIT, CD46, ZHX2, ADH7, LFNG, AGXT, ADIPOQ, C1orf226, DTX2, NRARP, BAK1, EOMES, HELT, SOD1, COL4A2, BEND6, EIF4ENIF1, LIX1, SPEN, SACK1D, NOTCH3, RFC4, RPS6KB2, HLA-DRB1, NUDCD1, SCG3, CHD7, CA2, GLYAT, RARB, WNT5A, S100A4, HS3ST4, HES4, SOX4, DGAT2, KLF5, PTK2B, WNT1, HSD11B1, ZMIZ1, COL9A3, GSX2, TFR2, RECQL5, PTH, SLC35H1, CENPF, EZH2, LIME1, NR2E1, FBN2, SLC22A12, ADAM10, KREMEN2, TMEM132C, MSI2, SYK, EDN3, CCL18, NXPH1, KRT15, CGA, ATOH8, IGSF1, TCF7L2, FOXQ1, ALDH3A1, NAPSA, MEF2C, ACTL8, SLC4A4, ABL1, TMEM132E, ENG, EXT1, BMP6, NIPBL, MED15, TYRP1, KIF18A, TBX3, SEL1L, BCL2L11, UBXN11, WNT8A, ANGPTL5, JAG1, RSPO2, FZD10, SPHK1, CD74, WNT2, RXRG, FABP4, RAC1, KCNJ3, MID2, UPK3A, CXCL11, RPRM, MYEOV, SLC35A5, PLXND1, HIF1AN, HOXD3, PIK3CA, RSPO3, CASP14, CCNA1, EPB42, SKI, DES, SLC20A2, TYMS, ATP6V1B1, MUC2, SLC16A1, CBFA2T2, HEPACAM, ASCL1, GRB2, CST5, PROX1, BNC1, SFRP4, PFKFB1, WNT10B, CHAC1, SLC2A4, CDH3, PPP2R2C, HRAS, GBX2, TCF7, BTNL9, TP53, BRCA1, AGR2, AIF1L, SNAI1, KIF4A, CSNK1A1, FGF7, NIBAN2, LRRC3B, SHC4, GRIA1, IGFBP6, HOXC12, DOCK4, IL2RA, NCOA1, RPS6KA5, BRSK2, BUB1, EPN1, PAFAH1B1, KDM6A, KRT13, SNW1, NNAT, SAV1, C6orf15, LGALS2, CAMP, GLI1, TGFB3, TMEM100, PYDC1, RASSF2, RTF1, RRM2, DACT2, XCL2, PLG, KLF15, FCER2, DTX3L, GJA1, CCL11, AGT, GAL3ST2, GATA6, FAT4, SALL1, IGFBPL1, ACVR1C, PTGES3, TGFB1, ESR2, FLT1, WNT6, NOL3, ACP5, PPP1CA, CA4, NOXO1, PDPK1, DLL1, MAGEA2, SPDEF, ADAM17, KIF18B, KAT2B, EPO, TLX3, KY, ARAF, ODAD3, PGC, KLK3, IFNG, IGF2BP3, AP3M2, TREML2, CA6, NRAS, E2F1, PI15, CYP4F12, TNMD, STK11, GPD1, TRHDE, NOS1, KCNA2, TROAP, ARC, TMEM190, H3C10, CA9, SLC30A8, PDCD1, RAPGEFL1, SEL1L2, BMP7, KLF10, ADRA1D, SEMA3C, SALL4, HSD17B13, GNL3, SEC14L2, ABCB5, MSMB, NR4A2, ESM1, PITRM1, KLHDC7B, FCRLB, CAPN1, PHKB, SETD6, PRC1, TUBA3C, NCCRP1, BCL9, PAX6, F2R, CIMIP1, IL7, JAG2, TSPAN14, ALAD, FXYD1, SPI1, FAP, SLC35C1, PAIP1, KIFC1, NOTCH4, S100A7, CDC20, HEYL, CLRN1, RDH16, FBF1, ACVRL1, CD274, IRS4, NOTCH2, AKAP14, ELANE, MMP1, PRG4, GOT1, IGF1, CITED1, TCP11, CD36, ONECUT1, RIF1, RBM20, CD52, SLC4A7, NUSAP1, TMEM91, C1GALT1, MYH6, MAML3, WNT3, GNAZ, WNT11, IGFBP5, NKX2-2, REC8, E2F2, COPS5, BBC3, TRAF6, HES5, TIMP1, MMP14, ETV2, SCYL2, DCK, ITPKA, ACSM5, PGR, ENPP3, CDX2, CES1, PGK1, BCCIP, CTHRC1, TMEM200B, LOXL4, ANXA4, SERF1A, A2ML1, LRRC14B, APC, FLT4, SLC19A3, MED21, ECEL1, APH1A, NR5A1, GATA3, PTH1R, DLL4, SS18, POU4F3, NCAN, IL23A, ITGAX, MASP1, RXRA, NAA50, SEC62, MFNG, MET, CYP24A1, CHRNA9, VHL, TNNT1, WNT16, CR1L, CSPG4, SPDYC, CCL7, VANGL2, ALAS2, UBE2C, DLX5, GABRA3, HMGB1, VPS35, SERPINA3, ACE, CEL, TPP1, KIF1A, HAPLN1, SPATA20, CDH20, ERBB3, IL6ST, CBX4, HSP90AA1, RBPJ, TSPAN5, CDC42BPA, INHBA, PRAME, TACC2, CCL5, LDB2, LHX9, NKG7, SMC3, EXO1, FHL1, HLA-G, NCDN, ZIC3, KCNA4, GADD45A, TGFBR2, AAK1, HDC, ZFP36L2, ZBED2, LPO, MEN1, PAPPA2, STAG3, GRIA4, CXCL13, POU5F1, CSNK1E, FGFR1, WWOX, DLX1, SDCBP, PDCD10, GDPD5, MDK, ZNF219, GMDS, CSN2, MED14, MTOR, EGLN1, ADRB2, LGALS9B, NHERF1, FGF20, SCT, PYGO1, CLEC5A, VTN, ATG5, HLA-DQA1, AKT1, MS4A15, TP63, FGF8, S100B, FRAT1, SMC1A, TRAF7, EMILIN3, FGF1, TAT, FIBCD1, HHATL, PERP, SLC27A2, CPB1, DLX6, WNT7A, CXCL6, RFX6, KIAA0408, RARG, PCGF2, POLK, ADK, P2RX6, PYGM, COL7A1, MAGEA6, TNFSF11, NELL2, KATNB1, CFD, TFF2, DHX32, BGN, ASPA, SDC1, CAP2, ITGB3, LEP, LIPE, SLC24A2, ZNF217, NQO1, IGFL3, ADRA1A, PITX1, CDC25C, HBA2, RAB5A, TGFB2, ANLN, DTX4, PIK3CB, TIMP4, GYS2, SOX11, DTX1, DIXDC1, E2F3, CDKN1A, CCNA2, RAB3D, BMPR1A, HES6, FGF21, SLC47A1, ARRDC1, TNFRSF14, WT1, LSM1, KIF20A, HNF1B, FZD8, RB1, DVL1, TRIM8, PSTPIP1, MYOC, PRRX1, PSENEN, DBH, IL1A, SNAI2, DDB2, CDK9, TFF1, AASDHPPT, ANXA3, BRAF, FOSB, ITGA7, H3C8, RAC2, PKHD1L1, CD19, GATA2, INSM1, RTN4RL1, PENK, SMAD4, GSK3B, EPAS1, RIPPLY2, METTL3, KIF14, OPA1, CNTN1, TAPBPL, SYNJ2BP, KISS1R, NKX2-5, TOP2A, PCK1, STAT1, ATP2B2, PCSK4, PPP6C, XBP1, SFRP2, TBC1D10C, APOBEC3D, HDAC9, ZIC5, GATA5, CDX1, ZSCAN10, FOXO3, IGF1R, KCNH3, PDE3B, BHLHE41, NPR1, CST4, ELF3, PLIN1, LIN28A, PDZD7, HNF4A, WNT7B, SPC24, WNT4, SFTPA1, SET, EREG, TRMT2B, DIAPH3, CYP4F3, OXTR, HPD, MUCL1, KCNC1, AXIN1, TGM2, IL31RA, GJB2, PCOLCE2, CXCL12, TBX2, ZACN, YAP1, FZD9, FANCC, ASCL2, DVL2, DPP6, MYC, HBA1, PPBP, MITF, SMO, YBX1, NMU, DNER, GJB5, MT3, APC2, PBK, FOXP1, RAB18, CYP2B6, KCNJ16, BHLHE40, HORMAD1, ADH4, GAS2, ERBB2, MED12, KRT19, SHH, PIK3R2, CXCL5, MED10, MAFA, NCOA3, PYCR1, DQX1, HSPA4, PBX1, HBG1, PIK3R1, TEX19, HOXA5, WNT3A, CXCL10, CYP1A1, AOC3, XKR9, ROS1, PGBD5, RASSF7, PCM1, EMX1, CHRNA6, GLP2R, ARPP21, SGK2, SNX10, COL11A1, SOX2, TSLP, APOB, WNT8B, EPN2, WNT9B, PIK3R3, UGDH, AQP7, DLK1, WDR77, GADD45G, KRT6B, POSTN, ZBTB7A, SEPTIN1, GP1BA, VGF, PRDM1, CNN1, DDX3X, TNFAIP8, CIDEC, MTF2, FZD5, S100A2, CYP3A4, DVL3, P2RY4, KRT37, ZNF358, TMEM156, LTK, ZPLD1, WWC1, DCT, PLIN4, C10orf90, STIP1, KHDRBS1, TRPM3, PTP4A3, FRMD1, AKT2, HDAC5, SHC3, ATP1A2, S100P, RBP4, DLK2, KIT, RGL3, FGF17, CHRDL1, IL19, FZD7, BRCA2, MDM2, MS4A7, LGALS12, FGF6, TNC, ACACB, ALOX15B, SPAG5, NOG, BCL9L, FRAT2, MAL2, CUX2, DEF6, CD82, GLRA3, EGFL7, SMN1, VSTM2A, IBSP, DLL3, RFNG, DSPP, RBM15, LIG4, SRC, MMP10, PIGR, PSME2, GABBR2, TCF7L1, TNXB, RFX3, SORBS1, SIX3, WAC, PSEN2, H3C14, FOXO1, ARID1B, NLE1, RDH5, RPLP1, CENPA, WNT2B, PDX1, TNNC1, ANO7, LRP1B, PROK1, MMP13, NFKB2, ZDHHC9

Column: 12967_2021_3180_MOESM5_ESM.csv--Feature
Caption: clinical information from TCGA are reserved for further analysis. As shown in Additional file **5**  Additional file 5: Table S5. The results of univariate and multivariate Cox regression analysis on 72 identified biomarkers
Genes (71): WWOX, DCUN1D4, UPK1B, STAG3, FGF7, WNT11, PLXND1, WNT3A, FGF6, MT3, TWIST1, SFTPB, KRT15, BCL2A1, MAFA, TBX4, NRAS, KDM6A, HES5, RAB18, SHBG, FOXQ1, ADRB1, BMPR1A, GP1BA, ALDH3A1, RAPGEFL1, SIX2, SEL1L2, NFKB2, CHGA, SERPINA1, TAPBPL, DERL1, PARP3, PGK1, TRMT2B, GAL3ST2, LRRC14B, PIGR, APOBEC3D, EIF4E1B, SLC20A2, IGFBPL1, TYRP1, AAK1, ESRRG, TNNI3, SAV1, NR1H4, MID2, TRDN, PSME2, PCMT1, PSME1, ADH7, ARID1B, CEL, APC2, TSPAN14, CGA, PTGES3, KLHDC7B, HES3, SFRP4, C1orf226, CLCNKB, CIMIP1, CR1L, MAL2, GABRA1

Column: 12967_2021_3180_MOESM1_ESM.xlsx-DEGs_TN-Unnamed_0
Caption: adjacent normal tissues from TCGA. Then we identify the DEGs across the 224 samples (**1**)  Additional file 1: Table S1. The DEGs and the breast cancer-related genes selected from KEGG, GO terms, MammaPrint, OSbrca and scPrognosis
Genes (459): KCNA2, LRRN4CL, MAGEA2, S100P, KIF1A, CEMIP, PLPP4, CRYBG2, CLDN19, ATOH8, CA4, PRAC2, IGFL3, IGFL2, MAGEA3, LHFPL5, PAMR1, MSMB, EPHA8, NKAIN1, KCNH1, SKA1, MAGEA4, HPSE2, MUC2, CSN2, SLCO1B3-SLCO1B7, BMPR1B, KREMEN2, SCARA5, NEK2, OXTR, COL10A1, GDF10, RIIAD1, CLCA4, CIDEA, HSD17B13, GATA4, CCN4, TRHDE, IGFBP6, NMU, GNAT3, NWD2, MAP1LC3C, CFD, NEURL1, SERTM1, CEACAM5, H3C10, AOC3, PI16, INSYN2B, RIMS4, KIF14, ABCA10, ASPM, EXO1, MAB21L4, MYOC, TUBA3D, RNF186, INSYN2A, E2F8, HOXC12, CPA2, CLEC5A, CEP55, CEACAM6, TIMP4, ADH4, CST2, DEFB132, MUC21, NNAT, GABRA4, SIX3, ORM2, HIF3A, TMEM215, LHX1, CXCL10, SGCG, RDH5, KISS1R, CNGA2, BRSK2, FRMD1, IBSP, CLEC4G, KRT37, CIDEC, SCT, HBG2, KCNE1, PRRT4, CAPSL, NDST4, DPT, TMEM151A, HSD17B6, NPR1, CYP3A4, LIN28A, ALAS2, PLK1, G0S2, CHRNA6, CRHBP, DIO1, MYOM1, FBN2, EMX1, H2AC17, FGFBP2, PROK1, ASPA, GPX3, CD300LG, EPO, FAM180B, PDE1C, TRPA1, SEL1L2, ADGRF4, SAA2, MSLN, DQX1, EIF4E1B, KLF15, CILP2, NXPH1, SGK2, CLEC3A, GPD1, ACADL, SLC36A2, EPB42, MELK, GABRA3, GPR139, GYS2, UHRF1, CST1, CDC20, SLC30A8, GABRD, KIF4A, BMP3, PCOLCE2, ANGPTL5, SLC2A4, PGA3, SULT1C3, AADACL3, RTBDN, HCN2, RHOXF1, ADH1B, CENPF, RPE65, CCL24, LRTM2, HTR1D, GYG2, MS4A15, PAX7, CA9, TOP2A, PDE3B, HBA2, TMEM145, PGA5, LALBA, CASP14, TNXB, HJURP, FOXM1, ITPKA, GPIHBP1, KLHL1, MLXIPL, HBB, RRM2, COL11A1, KIAA0408, PITX1, CDC25C, A2ML1, PAPPA2, ENTHD1, SACK1D, GABRQ, TYRP1, OR2B6, CCDC196, STAB2, ACSM2A, MRAP, MYH11, HSPB7, KIF18B, PLAC9, MYT1, PCLAF, ABCD2, HBA1, ATP1A2, MAGEC2, TNNI3, ITIH2, HORMAD1, NEIL3, GRM4, PBK, AQP7, MYBL2, CPLX2, WT1, LRRC15, CHRDL1, CST5, HEPACAM, IL19, ORM1, ACTL8, GAL3ST2, NPY2R, RXRG, DEPDC1, LGALS9B, KCNJ3, TMEM132C, CSF3, LYVE1, DACT2, PCK1, ACSM5, HS3ST4, TNNT3, EDN3, PKD1L2, DCT, ANGPT4, INHBA, CHRNA9, SMR3B, INSM1, WIF1, ECRG4, HHATL, PLIN1, TLX3, CLEC3B, LGALS12, HAPLN1, KLK3, SLC6A4, CSN3, CXCL11, GRIA2, TROAP, CCL7, NUF2, ADGRD2, ASCL1, EPYC, NMUR1, TDO2, SCN4A, PFKFB1, KCNA4, CDH20, CYP2B6, CELF3, FOXJ1, CT83, NXNL1, MYEOV, SLCO1A2, CENPA, PKHD1L1, IQGAP3, GFAP, ANLN, H3C14, ADGRG4, CBLN2, GLYAT, ADIPOQ, POTEC, IL17B, GJB2, LHCGR, CNIH2, S100A7A, ADRA1A, ITLN1, DLK1, DES, FXYD1, FABP6, VGF, GBX2, TMEM270, AADAC, HSPB6, SORBS1, S100A7, PLAC1, PAK5, LPL, KCNIP2, SPX, FBXO40, CNN1, SLC24A2, VEGFD, DLK2, SLC19A3, ABCB5, PRG4, RERGL, SMYD1, CCL11, BTNL9, ZIC5, B3GALT1, TCL1B, FAM25A, TFR2, KCNJ16, TPX2, PGA4, GRIA4, UBE2C, CIB3, NELL2, H2BC17, CAPN9, PENK, RBP4, ADH1A, LHX2, CA3, PYGM, DGAT2, TLX1, TEX19, FGF5, CSAG2, CSAG3, SYT13, DLGAP5, DPP6, COMP, LVRN, CGA, P2RX6, SPINK4, MMP1, CD177, PYDC1, TNMD, SPC24, HOXB13, CYP1A1, FOSB, ITGA7, LIPE, TRARG1, SLC22A12, FABP4, APOB, PLPPR5, ZNF716, ABCA9, CAVIN2, CPA1, SLC5A8, LRRC3B, PVALB, TSLP, MMP13, CAMP, ATP1A3, GNG13, CES1, PPP1R1A, PPBP, CKAP2L, PRAME, MAGEA6, SYT5, OPRPN, SLC7A10, NAT1, PSAPL1, CD36, C14orf180, TRDN, KLB, H3C8, HPD, CFAP47, RDM1, CSMD3, BUB1, HBG1, NDC80, GLP2R, CDC20B, GPAM, NBPF6, FHL1, ALDH1L1, ACACB, VSTM2A, NKX2-2, LEP, FEZF2, ACVR1C, ELANE, PDK4, PPP2R2C, IL20, RAD21L1, KLHL31, MASP1, ANGPTL7, ABCA8, KIF20A, MMP10, CNTNAP2, PKMYT1, MAGEA1, MS4A8, KIF2C, CSN1S1, MYH1, RDH16, MAGEB2, PLIN4, CXCL2, TRPM3, CDO1, HEPN1, ITIH5, KY, MMP11, SGO1, GATA5, SPDYC, TNNT1, OVCH2, CSAG1, VIT, CST4

Column: 12967_2021_3180_MOESM1_ESM.xlsx-DEGs_DA-Unnamed_0
Genes (477): MEI1, CIMIP1, AKR1E2, FAM91A1, CD52, PIWIL2, ECRG4, TUBA3C, PLA2G2D, BCL2A1, CDX1, TRMT2B, NFKBIZ, BMPER, GJB6, ZACN, TCP11, WNT11, FOXQ1, PCDH11X, LIX1, SGCG, WDR97, NAPSA, ARPP21, CA2, ENPP3, ATP8A2, PTGDR, CUX2, WWOX, LRRC69, MAGEA1, SYT8, MUC2, IGF2BP3, CDC20B, PRSS12, TFF2, PCSK4, LGALS2, KLHDC7B, CST4, TMC3, IGFBPL1, IRS4, LTK, DLX1, SCRG1, FGF19, KLRB1, GABRA1, SLC27A2, ZPLD1, SLC16A6, AMY1A, CEACAM5, BAMBI, ROS1, PPP6C, TUBA3D, AP3M2, CXCL9, ITIH2, DPAGT1, UNC79, ATP6V1B1, ADGRG7, NSG1, GBP6, CC2D2B, PTPRCAP, ZNF683, FGL1, CCL18, AKR1C1, ALOX15B, CXCL6, TMEM200B, OPA1, IL22RA2, TSPAN8, CCDC40, MYBPC1, SAG, HLA-DQB2, LRRCC1, QRFPR, PCDHA8, CAMSAP1, CXCR6, HDC, NUDCD1, GCGR, SPATA20, ITGAX, FAM181B, ACADL, MICAL1, TDRD9, GCNT3, ACTG2, PI15, TEKT1, PTCHD4, MMP13, SCG3, TSLIG3B, GAS2, SNTN, CDH22, CDH18, C10orf90, UGDH, TMEM91, MSLN, PAGE2B, RPRM, KLRC1, MAL2, MMP12, CR1L, TNNI3, DERL1, TASOR2, EXTL1, ADK, PGC, TLX1, IDO1, LAMB4, SHBG, CYP4F8, DRC1, FIBCD1, ARC, PHKB, GDF5, IFNG, UBD, KIR2DS4, DISP2, SLC3A1, SRD5A2, JAKMIP2, EMC2, KLK2, SLC26A4, EPHX3, TAPBPL, LIME1, ZNF560, ADAM29, SPRR2E, ADGB, TTC29, MLC1, CST7, OR7A5, TUBB2B, FGFBP1, NCAN, SOWAHD, STXBP5, SYCE1, CTAG1B, SNORC, ZFP42, ANXA8L1, IZUMO4, ALB, CPB1, NR5A1, ESRRG, DLK1, AASDHPPT, ODAD3, ROPN1B, RAPGEFL1, CDH2, CIMIP2B, SLC13A5, CYTH1, MAFA, GLRA3, NPY2R, SHCBP1, P2RY4, UPK3A, CALML3, GZMM, KCNC1, RIPOR3, ADAMTS8, CCDC74A, TACC2, KRT13, SMIM24, NCBP1, RASGRP2, FSD1, SERPINA1, GZMH, ADRB1, HLA-DQA1, CCNI2, TBX4, SPIB, CES1, COL11A2, MEPE, RBM20, RAB18, NOXO1, ACP5, CLEC4E, DLX6, SPOCD1, MYEOV, EREG, MUCL1, EXD1, LRRC14B, TTC24, MST1, TCN1, CSAG2, PDIA2, CGA, RPH3A, MMP20, GPR25, MIA, UGT1A7, ZDHHC9, DMBT1, LPO, PGBD5, CALY, SERPINA3, PTGES3, TFF1, SLC23A1, PON1, ECEL1, GDF9, ANO7, MID2, CCDC57, XKR9, SLC6A20, GUCY2D, RLBP1, BPIFA1, NAA50, ZNF250, COL7A1, SLC9C1, LOXL4, SLC20A2, TMEM190, CTAG2, CHGA, MORN3, S100B, PCP2, DCUN1D4, GSTA1, S100A2, CITED1, REC8, CLEC18A, MAP3K19, SATL1, MYO7A, HFM1, PCARE, FCRLB, PVRIG, CXCL1, LRP1B, CYP2A6, ADCYAP1, EMILIN3, TNFRSF13C, LBP, ELANE, FABP7, FOXE1, CFAP52, DLX5, TNNC1, CLCNKB, TEKT2, MPZ, GARIN5B, EVA1B, CCL5, C6orf15, VPS35, COX6B2, SFTPB, LPAR4, TVP23A, MEF2B, NCCRP1, TPH1, BMP3, SLC47A1, CHRNA9, CA6, TUBA4B, CDH19, PSTPIP1, KIR3DL2, COL26A1, TMEM132E, GP1BA, TREML2, KCNB2, LGI3, ALDH3A1, CXCL5, TUBA3E, TBC1D10C, TAT, NTS, MYO3A, TRH, SEPTIN1, PIGR, STAG3, UPK1A, SCGB3A2, BCAN, RGL3, SHISAL1, PRSS3, UBXN11, CD27, CD74, PSME1, PCMT1, CLBA1, CFD, VTN, CCNA1, CFAP73, GJB5, ALKAL2, TFPI2, PGK1, TTYH1, AAMDC, KCNJ13, NKG7, HLA-G, ATP2B2, APOD, ORC3, SEZ6L, OGDHL, TEX15, CD177, ABCC12, TOGARAM2, FBN3, CYP4F3, BNC1, LCN2, ZBED2, FAM135B, VCX3A, CLDN10, TYRP1, SLC25A32, IHH, RUFY4, OLFM3, POU5F1, HHATL, C7orf57, UPK1B, ADH7, CLEC18C, BEX1, CDHR4, PNLDC1, HLA-DRB1, XCL2, SEMA3B, SPATA46, NTNG1, DEF6, SLC6A9, CHRM3, CYP4F12, TNNI2, SNAPC3, CYP24A1, FGFBP2, IL17B, GRIA1, SAA4, KRT4, SLIT1, IGSF1, GP2, SLC4A4, SPHKAP, KLK3, AKAP14, CD19, WAC, NOS1, APOBEC3D, NOS1AP, FBF1, ATG4A, BDNF, ROPN1L, COL9A3, SHISAL2A, DAPL1, ADGRG6, HEXD, CYP2W1, SEC14L2, TMPRSS5, KLK14, CEL, DCSTAMP, SFTPA1, KRT1, TCEAL2, ZNF219, CYP4A11, FOXJ1, TENM1, TNFRSF14, SAMD13, GRIA3, COL9A1, CXCL13, RUMY4, ADRA1D, PSME2, LRRC71, GNMT, GABBR2, KCNH3, LHFPL4, GAD1, WNT10A, ATP1A2, DTHD1, SPSB4, PZP, VHL, ANKRD2, LHX9, NPTX1, LMNTD2, BCL2L14, C1orf226, TMEM156, MT3, HSD11B1, SLC35A5, TNFRSF8, TRIM67, GPLD1, GZMB, CLEC6A, HCST, ROPN1, LEP

Column: 12967_2021_3180_MOESM1_ESM.xlsx-Prior_Information-MammaPrint
Genes (61): GSTM3, ADGRG6, NMU, ORC6, TMEM74B, ALDH4A1, AP2B1, CMC2, GNAZ, MCM6, DHX58, BBC3, ZNF385B, CENPA, KDM7A, SLC2A3, UCHL5, FGF18, COL4A2, CCNE2, RTN4RL1, ECT2, OXCT1, TSPYL5, DCK, CDCA7, ECI2, RUNDC1, FLT1, RECQL5, SERF1A, DIAPH3, PRC1, CCN4, RASSF7, DTL, PALM2AKAP2, MELK, EXT1, IGFBP5, RAB6B, GPR180, PITRM1, LPCAT1, EGLN1, NDC80, EBF4, CDC42BPA, TGFB3, GMPS, SCUBE2, MMP9, QSOX2, MS4A7, STK32B, LIN9, MSANTD3, MTDH, NUSAP1, RFC4, ESM1

Column: 12967_2021_3180_MOESM1_ESM.xlsx-Prior_Information-KEGG
Genes (147): PGR, JAG2, WNT16, NOTCH1, CDKN1A, IGF1, CSNK1A1L, HES5, TNFSF11, WNT7B, PTEN, ARAF, SHC4, WNT11, CSNK1A1, FZD8, KRAS, WNT8B, FZD2, HRAS, SOS2, MAP2K1, AXIN2, TP53, AKT3, DLL3, E2F1, FGF2, GADD45B, BRAF, FRAT1, CDK4, GADD45A, FGF8, WNT10A, MAP2K2, WNT8A, FGFR1, PIK3R1, TCF7L2, FRAT2, BAK1, WNT5B, FLT4, DDB2, DVL1, EGF, LRP5, IGF1R, GADD45G, SHC3, PIK3CB, DVL2, WNT1, NCOA3, NCOA1, SHC2, JUN, WNT2, AXIN1, POLK, RB1, WNT9A, FZD1, GSK3B, WNT5A, CDK6, HES1, LEF1, FGF23, WNT7A, FGF9, FGF1, RPS6KB2, TCF7L1, DLL4, PIK3CA, LRP6, SOS1, HEY1, APC2, MTOR, BRCA1, WNT2B, FZD3, E2F2, EGFR, FZD10, NOTCH3, FGF3, DLL1, FGF4, WNT4, PIK3R3, WNT3A, DVL3, HEYL, NOTCH2, RPS6KB1, NOTCH4, TCF7, FGF10, FOS, AKT1, FGF17, FZD9, ERBB2, FGF7, FZD6, HEY2, WNT9B, WNT6, MAPK1, GRB2, FGF5, FZD4, MAPK3, JAG1, FGF6, CCND1, APC, E2F3, FGF19, FGF21, SHC1, FGF22, RAF1, WNT10B, NFKB2, SP1, NRAS, BRCA2, PIK3R2, AKT2, BAX, KIT, ESR1, FZD5, FZD7, FGF20, CTNNB1, MYC, FGF16, FGF18, WNT3, PIK3CD, ESR2

Column: 12967_2021_3180_MOESM1_ESM.xlsx-Prior_Information-GO
Genes (515): NKAP, SEMA3C, TRAF7, LIG4, AKT1, HES7, SLITRK6, KCNA5, PDPK1, LRP6, CHD7, STK11, HNF1B, SMC3, WWC1, CSPG4, FAT4, SNAI2, SEL1L, MAML3, NOTCH3, SETD6, MERTK, TSPAN5, WNT8B, ROBO2, CSNK1A1, NKX3-2, VPS72, GDPD5, ADAM17, FGF8, BHLHE41, FOXA1, HES2, ASCL1, MYH6, DTX1, CDH2, SFRP5, EFNA4, GOT1, ONECUT1, PYGO1, RMP64, ABL1, SFRP1, DLL1, PTEN, MYO7A, SALL1, SKI, ERH, NOD2, HEY1, AGTR2, MED15, WNT3A, CUL4A, ZHX2, TCF7, FZD5, GSK3B, RARG, WDR12, NR4A2, CDK6, YTHDF2, MED10, WNT1, MYC, FOXO3, TPP1, ELF5, FZD8, HOXD3, AGT, EGFR, F2R, LIN28A, FGF4, NCSTN, ROS1, SS18, GALNT11, ZNF358, VANGL2, HOXA3, ARG1, RSPO3, HEY2, TMC1, CELA1, WNT16, PRAG1, TBXT, FZD1, RAB3D, MMP14, FRAT2, METTL3, NEURL1B, IL31RA, S1PR3, PORCN, FCER2, MAML1, FOXO1, ARRDC1, GPR55, NOTCH4, CHAC1, PAF1, DLK1, TRIOBP, ATG5, KLF4, MED27, POFUT1, RTF1, BAK1, SMAD4, IL2RA, FANCD2, APH1A, RAC2, EPHA1, MAGEA1, GATA4, LSM1, ITCH, DTX3, NOS3, CTR9, SLC35H1, NKX2-5, ZIC3, WNT8A, CNTN6, CDH6, YIPF6, MTF2, PEAR1, MESP1, SALL4, PRDM14, MCPH1, BAX, SOX17, ELF3, FOXP1, WNT5A, BMPR1A, GDF5, TCF7L1, ZSCAN10, NR1H4, GNL3, BMP7, ESRRB, YBX1, TPH1, HES4, PRDM16, PLPP3, EMX1, RAC1, LFNG, GPAT4, FZD7, C1GALT1, KRT19, PRDM1, RIF1, STAT3, CREBBP, MESP2, SIDT2, RIPPLY2, EPAS1, NOTCH1, NOG, WDPCP, ZBTB7A, ZMIZ1, SOX4, ROBO1, TMEM231, IGF2BP1, EZH2, NRARP, NKAPL, CDH3, USH1C, CTSK, DVL1, BCL9, SRC, SOD1, LEF1, APP, RIPOR2, BCL6, EOMES, PTP4A3, THBS4, LRTOMT, PLXND1, PDCD10, SYNJ2BP, NLE1, NANOG, BRAF, SLC4A7, TRIM8, TRAF6, AXIN1, PADI4, NEUROD1, NEURL1, FOXC1, BMP5, CCR2, PTH1R, NKX6-1, WNT10B, NDP, NKX2-2, SNAI1, EPN2, FANCC, EIF4ENIF1, TMEM100, JAG2, HOOK3, NCDN, SPDEF, DLGAP5, P3H4, WNT7A, RYK, POGLUT1, LEO1, CSNK1E, MED12, BMP4, SLC35C1, SUSD5, EIF4E, SMO, POSTN, DLX3, MCOLN3, ATOH1, DLL3, ENHO, AMER1, IL7, DTX3L, MED14, SCYL2, PLG, DNER, SNX10, CRIPTO, HES6, IGFBP5, PDZD7, NOTCH2NLC, CCN3, MFNG, SOX9, NHERF1, CNTN1, FZD3, WNT2, TIGAR, PCM1, NOL3, IL6ST, AGXT, ARRB1, PAFAH1B1, PLN, RXRA, PSEN2, PPP1CA, POFUT3, ASCL2, TBX2, FZD10, MDK, JAG1, ACVRL1, YAP1, HMGB1, PERP, ZFP36L2, HTR1B, ADAM10, SIX2, SMAD2, ANXA4, PTK6, IGF1, FOXD3, PSENEN, PIWIL2, ZNF423, LGR4, DPPA4, FGF10, GATA6, KIT, NOTCH2, SNW1, ZNF675, RFNG, EP300, PELO, SAV1, MITF, LDB1, GLI1, EGF, HES5, PRKCI, LRRK2, B9D1, TUT4, TSPAN14, SOX11, TGFB3, FGFR2, NFKBIA, EFNA2, DBH, CDC73, WNT11, IL23A, GATA2, DIXDC1, WNT2B, MDM2, SMC1A, HIF1A, TBX3, PTK2B, ACVR2B, FAM20C, NEUROD4, WNT9A, MAML2, PROP1, CDKN1A, CDX2, GJA5, HES3, SHH, KAT2B, RARA, TYMS, BMPR2, GSX2, PDX1, WNT7B, NR0B2, RYR2, TIMP1, STAT1, SDC1, MED30, BMP2, NIPBL, TNFSF11, ETV2, ACE, IFT172, RFX6, GMDS, ENAM, PTH, BSX, HOXA5, INSM1, WNT3, TGFB2, DLL4, CLRN1, EPN1, DDX6, HIF1AN, KLF10, FRAT1, HEYL, SPEN, DSPP, SELENON, DLX2, LDB2, IFT74, TGFBR2, PYGO2, SPI1, WNT9B, WDR77, WNT10A, ACP5, FGF2, WWP2, AXL, FZD9, SRRT, NODAL, NANOS2, DLX1, CAV1, TGM2, MED21, APH1B, TCIM, BHLHE40, NOX4, DVL3, RBM15, CAPN1, FZD6, FGFR1, NOTCH2NLA, LIF, DIS3L2, FRZB, SCRIB, FBXW7, MED7, ADRB2, SPP2, PSEN1, HELT, MMP24, AGR2, MEF2C, EPHA2, SFRP4, RITA1, ANGPT4, RBPJ, TCF7L2, MIB2, ARID1A, PGAM2, NR2E1, RASSF2, TP63, MEN1, CEBPA, RARB, GATA3, METTL14, PAX6, PBX1, PRRX1, DVL2, NIBAN2, SOX2, WNT4, TET1, SFRP2, ATP7A, CD46, BCCIP, CTHRC1, KDM6A, RAB5A, BEND6, RFX3, POU4F3, SEC24B, TGFB1, HES1, ANXA1, TIMP4, BGN, FZD2, GATA5, APC, GAS2, KLF5, HNF4A, DLK2, LRP5, MED28, CTNNB1, LRRK1, DTX4, LIPA, CBFA2T2, POU5F1, IL1A, ITGB1BP1, FZD4, NOTCH2NLB, EGFL7, IHH, MIB1, BMP6, DTX2, AAK1, BCL9L, WHRN, PROX1, STRC, SORBS2, ASPM, RAF1
